Gene lists read by software from the paper's tables and supplementary files (Rummagene). Names were converted to human gene symbols, whatever the organism studied; row order is not kept.

Genes (14): FAU HTR1E RPS17 RPS18 RPS19 RPS20 RPS21 RPS23 RPS24 RPS25 RPS26 RPS27 RPS28 RPS29
Column: ao4c06958_si_001.pdf-1-page

Paper: PMC11656258
